Paper: PMC3360813
Source: Rummagene, which extracts columns of genes from supplementary tables. Genes are given as human symbols even where the study used another organism, and not in the table's order.

Column: v1.xml-Table_1-Symbol
Genes (22): PPIF, DLG5, ABI2, BTBD3, DDAH1, GRHL2, TIAM1, THBS1, OR7D2, ZCCHC3, MINDY2, LCA5, NFATC2IP, SGK3, PRP4K, TDP2, SERPINI1, PSRC1, PBRM1, NCOA2, SAV1, MARS2
